Paper: PMC7461920
Source: Rummagene, which extracts columns of genes from supplementary tables. Genes are given as human symbols even where the study used another organism, and not in the table's order.

Column: fonc-10-01372.nxml--Primary_antibody
Caption: ITSN1, and GAPDH at 4°C overnight. Antibodies used in the study are listed in **Table 2**  Information of primary antibodies in western blotting (WB)CD9CD63GM130N-cadherinVimentinMMP2CUX1ITSN1GAPDH
Genes (7): CUX1, MMP2, CD63, CD9, GAPDH, ITSN1, GOLGA2
